Paper: PMC5540541
Source: Rummagene, which extracts columns of genes from supplementary tables. Genes are given as human symbols even where the study used another organism, and not in the table's order.

Column: pone.0182377.s004.docx-0-Gene
Caption: **S4 Table**  Updated Table 1 about TP53 gene.(DOCX)  Click here for additional data file
Genes (5): TP53, CFTR, F8, PAH, LDLR
